Paper: PMC5557650
Source: Rummagene, which extracts columns of genes from supplementary tables. Genes are given as human symbols even where the study used another organism, and not in the table's order.

Column: v1.xml-Table_1-A_Full_Nutrient_with_CQ_and_IR_treatment
Genes (6): CDKN1A, MAPK9, NUPR1, TGFB1, TP53, TP63
